Paper: PMC5102901
Gene lists read by software from the paper's tables and supplementary files (Rummagene). Names were converted to human gene symbols, whatever the organism studied; row order is not kept.

Column: fphys-07-00524.nxml--Gene_symbol
Caption: We assessed transcripts that were previously identified as altered by EAMG (Chrna1, Pde4b, Cts1, Trm6**3**)  Fold change comparison between real-time PCR and microarrayANKRD1MT1ACEBPD1PDE4BCTS LCHRNA1CTS ECSRP3NEU2NFκBPAX6PLUNCRGS2TRIM63
Genes (10): ANKRD1 BPIFA1 CHRNA1 CSRP3 MT1A NEU2 PAX6 PDE4B RGS2 TRIM63
